Paper: PMC4937330
Source: Rummagene, which extracts columns of genes from supplementary tables. Genes are given as human symbols even where the study used another organism, and not in the table's order.

Column: gkw450.nxml--Gene_Symbol
Caption: further differentiation. In the experiments, the number of chemicals was increased from 15 to **2**  Ten genes selected by correspondence analysis (CA) for 9768 qRT-PCR dataADRM1CRY1DMTF1NANOGSMAD6SMAD7SOX2TRIB1VHL1ZNF208
Genes (10): ADRM1, CRY1, DMTF1, NANOG, SMAD6, SMAD7, SOX2, TRIB1, VHL, ZNF208
